Paper: PMC5982750
Gene lists read by software from the paper's tables and supplementary files (Rummagene). Names were converted to human gene symbols, whatever the organism studied; row order is not kept.

Column: oncotarget-09-25355.nxml--Gene
Genes (9): GSTP1, DPYD, MTHFR, ERCC1, CYP3A5, ABCB1, TYMS, CYP3A4, XRCC1
